Paper: PMC7517852
Source: Rummagene, which extracts columns of genes from supplementary tables. Genes are given as human symbols even where the study used another organism, and not in the table's order.

Column: JVIM-34-1707.nxml--Gene
Caption: weakness and fatigability, and response to treatment varies according to the mutation. 72 , 7**3**  Classification of congenital myasthenic syndromes in humans as previously described 75SLC5A7 (solute carrier family 5 member 7)ChAT (choline acetyltransferase)VAchT (vesicular acetylcholine transporter)Soluble N‐ethylmeleimide‐sensitive factor attachment protein receptor 25Munc 13 (mammalian uncoordinated‐13)SYB1/VAMP1SYT2PREPLMYO9ACOLQCOL13A1LAMA5LAMB2AGRNCHRNE, CHRNA1 (cholinergic receptor nicotinic α1 subunit), CHRNB1 (cholinergic receptor nicotinic β1 subunit), CHRND (cholinergic receptor nicotinic δ subunit)AChR subunitsLRP4MUSKDOK7RAPSNSCN4APLECALG2 (A‐1,3,Mannosyltransferase)ALG14DPAGT1GFPT1GMPPB
Genes (17): DPAGT1 PLEC COL13A1 DOK7 RAPSN SCN4A LRP4 PREPL MUSK AGRN LAMA5 MYO9A LAMB2 GMPPB GFPT1 SYT2 ALG14
